Source: Rummagene, which extracts columns of genes from supplementary tables. Genes are given as human symbols even where the study used another organism, and not in the table's order.

Genes (6): IL6, GAPDH, PTGS2, SELP, TF, TLR2
Column: etm-28-06-12725.nxml-Table_I-Gene

Paper: PMC11443593
